Gene lists read by software from the paper's tables and supplementary files (Rummagene). Names were converted to human gene symbols, whatever the organism studied; row order is not kept.

Genes (14): ATRX, CACNA1D, CSF1R, FBXW7, FLCN, FOSL2, KDM6A, KDR, MGA, NF2, PDGFRB, PTPN13, SDHD, SLCO1B1
Column: mmc4.xlsx-Candidate_driver_gene_variants-Unnamed_9
Caption: Supplementary Dataset 4

Genes (92): ABCB1, ALK, AMBRA1, ANKRD11, AR, ARAF, ARID1B, ARID2, ARID5B, ATG7, BARD1, BCOR, BMPR1A, BRCA1, BRCA2, BRIP1, CACNA1D, CBL, CBLB, CDKN2A, CHEK2, CIC, CSF3R, CYLD, DMD, EPHA2, ERBB2, ERBB3, ERCC2, EYS, FAT1, FAT4, FLCN, FOXA2, FOXQ1, GPS2, HLA-A, HLA-B, HLA-C, HOXC13, IKBKB, IRF2, IRS2, KANSL1, KIT, KMT2C, KMT2D, KRTAP5-5, MACROD2, MAP2K2, MAP2K7, MAP3K1, MAP3K21, MEGF6, MTOR, MUTYH, NAALADL2, NCOA2, NF1, NOTCH1, NSD1, NTHL1, OR4N2, PARD3, PDGFRB, PLCG1, PLXNB2, POLD1, POLE, PPP2R3B, PRKN, PTEN, PTPRD, PTPRN2, RACGAP1, RAD51D, RB1, RSF1, SETBP1, SETD2, SGCZ, SH2B3, SPTAN1, STK11, TET2, TG, TPTE, TSC1, TSC2, UGT1A8, ZFHX3, ZNF217
Column: mmc4.xlsx-Candidate_germline_variants-Unnamed_15
Caption: Supplementary Dataset 4

Genes (265): A2M, AARS2, ABCA1, ADAMTS20, AFF3, AHDC1, AHNAK2, AJAP1, ANKRD52, ANO1, ANTXR2, ANTXRL, AP1B1, APOBEC3A, ARC, ARHGEF25, ARHGEF28, ASB6, ATL3, ATOSB, ATP11B, ATP6V0A1, ATP6V0D1, ATP9B, ATRX, B4GALT6, BAZ2B, BCORL1, BNC1, BOC, BOD1L1, BPIFB4, BSCL2, C2orf66, C9orf50, CACNA1D, CACNB3, CAPN3, CATSPERE, CAV3, CCDC191, CCT2, CDC16, CDC27, CDH17, CDH5, CELSR1, CFAP54, CHD9, CHDH, CHGB, CNNM2, CNTN2, CPN1, CPSF2, CRHBP, CRY2, CSF1R, CSMD1, CXorf58, DAG1, DCAF12L1, DCLK2, DENND1C, DIAPH3, DIP2A, DLEC1, DLG4, DNAH6, DNAH8, DPY19L1, DPY30, DSTYK, DUS1L, EDNRA, EFEMP1, ELOA, FAM168B, FBXL13, FBXW7, FCGBP, FGF3, FLCN, FMN2, FN1, FNBP4, FOSL2, FOXO3, GALNT10, GAS6, GHITM, GMPR, GOT1, GPT, GRB10, GRID1, GRIK3, GRM2, HELZ, HGS, HLTF, HMGXB3, HOXA5, HTT, ICE1, IFIT2, IGDCC4, IWS1, JADE1, KCNH7, KDM6A, KDR, KHDRBS2, KIF13B, KLHL29, KRT6C, KRT82, KRTAP24-1, L3MBTL4, LAMA2, LAMA5, LGALS12, LOXL4, LRP1, LRP2, LRTM3, MAGEB10, MAP3K6, MFRP, MGA, MICU1, MKI67, MSH3, MTCL1, MTOR, MYBPC3, MYCBP2, MYF5, MYH15, NAPG, NAV1, NEB, NELFCD, NF2, NINL, NOS2, NR1D2, NTM, NUDT16, NUDT16L1, NUTM2A, OR2T1, OR5L2, OTOG, PAPPA2, PARS2, PCDHB3, PCNX4, PCSK1, PDGFRB, PDIA5, PDS5B, PER2, PHEX, PHF13, PIEZO1, PJA2, PRAG1, PRAMEF20, PRKCE, PRKD2, PTPN13, PTPN14, QTRT1, RAD50, RGS12, RIMBP2, RINT1, RNF103, RNF111, RNF17, RP1, RPS9, RTF1, RYR2, SACK1B, SAP130, SCN8A, SCNN1A, SDHD, SECISBP2L, SELENOI, SEPTIN8, SH3RF2, SIGLEC14, SIRT7, SLC19A2, SLC22A25, SLC30A10, SLC38A1, SLC38A9, SLC61A1, SLC7A6, SLCO1B1, SLFN11, SMARCAL1, SMARCD3, SNED1, SNRK, SNX15, SNX33, SORBS3, SPATA31E1, SPATA7, SPTBN2, STAC, STAG3, STX11, SUGP2, SYCP1, SYCP3, SYNE2, TANC2, TAS2R42, TASOR2, TBC1D8, TECPR1, TENT5A, TMEM255A, TMEM68, TNFRSF18, TNN, TNPO2, TOGARAM1, TOPBP1, TRHDE, TRIM4, TRIM55, TRPC6, TRPV3, TTC38, TXNDC15, UBR1, UGT2A1, UNC5A, UPF2, UROC1, USP9Y, WASF3, WDFY4, WDR62, WDR87, WWC2, XPC, ZBTB26, ZFAND1, ZNF16, ZNF174, ZNF280A, ZNF329, ZNF385A, ZNF423, ZNF460, ZNF675, ZNF891
Column: mmc4.xlsx-Candidate_somatic_variants-Unnamed_16
Caption: Supplementary Dataset 4

Genes (17): ADAM15, ADGRF1, ASH1L, CYP39A1, DNAH8, FAM149A, GLO1, GPHN, LRFN2, NSD2, PMP22, PTCHD4, RABGAP1L, UBE3C, VBP1, ZC3H11A, ZFAND3
Column: mmc4.xlsx-All_gene_fusions-Unnamed_18
Caption: Supplementary Dataset 4

Genes (21): ADGRF1, ADGRF4, ASH1L, COL21A1, CYP39A1, DNAH8, DRC3, GLO1, GPHN, OPN5, RABGAP1L, RCAN2, RPRD2, SLC25A27, SLC6A8, SLC9C2, ST7L, TLR3, UBE3C, ZBTB46, ZFYVE28
Column: mmc4.xlsx-All_gene_fusions-Unnamed_21
Caption: Supplementary Dataset 4

Paper: PMC10200853
